Paper: PMC5746368
Gene lists read by software from the paper's tables and supplementary files (Rummagene). Names were converted to human gene symbols, whatever the organism studied; row order is not kept.

Column: oncotarget-08-110103-s003.xlsx-retained-Unnamed_4
Caption: samples, we explored the DETGs between fusion-positive and fusion-negative samples within each cancer type (**Supplementary Table 2**)
Genes (115): ANKLE2, CRTC2, CTPS2, CDH23, PAX8, GTF2IRD1, ETV4, ESR1, TMEM242, MYB, ADAMTS16, FOXO1, ARHGEF17, CREBBP, C19orf25, KDM4B, KAT6A, GOSR1, ARID1B, GXYLT2, ERCC3, AHR, DHX9, AHCYL2, BCL7A, HDAC2, EIF2AK2, ATG4C, BRWD1, EWSR1, FOXP1, DHX35, CPD, ERG, HOXC10, FOXN2, HNRNPAB, ITGB6, ARID1A, CHST11, E2F6, FTO, ILKAP, CDC37, PIEZO1, B4GALT7, TMEM263, CHD8, ARHGAP42, ARHGAP21, BCL2L14, ATF6, CLSTN1, EIF4G3, BACH1, IKBKB, AHI1, CUX1, BAG4, GTF2A1, ETV6, GLI3, JARID2, EVI5L, DSTN, FZR1, RUNX1, DIP2C, CLOCK, ESRRG, FOXM1, FUS, IKZF1, ATF7, ABL1, BRAF, BSPRY, HIF1A, CCDC6, EP300, PATJ, BICD1, FDFT1, CHD4, FGFR3, E2F3, CHKA, HOOK3, GTF2B, BAZ1A, HNRNPH1, ARID3A, NCOR2, BPTF, CLCN3, BCAS3, CRTC1, HDAC1, CLK2, HMGA2, SFPQ, FGFR2, FOXK2, TAF4, GATA3, FNDC3A, EAPP, FANCD2, HYI, ERBIN, GLIS3, CA3, PML, ADIPOR2, DDX42

Column: oncotarget-08-110103-s003.xlsx-retained-Unnamed_6
Caption: samples, we explored the DETGs between fusion-positive and fusion-negative samples within each cancer type (**Supplementary Table 2**)
Genes (136): BCOR, PRELID1, SND1, FBXO9, THBS3, NFIC, SNX9, PRORP, SKAP1, YTHDF2, EHBP1L1, TOX4, SPATS2, MED1, PLGRKT, AHCYL2, ERG, ZNRF3, NTRK3, FOXJ2, RGS9, SLC2A14, PLEKHG6, AP2B1, TMEM243, KAT6A, MNAT1, MCHR1, SH2D1B, TCFL5, ANK1, RUNX1T1, CTNNA2, NCOR2, ZNF500, CTNNBIP1, RMDN2, PRSS36, RET, ELL, PGR, BEND5, RARA, PHF21A, PMEPA1, ADAMTSL2, LYPD4, ATG10, UHRF1, BPI, GATA4, SAMM50, LIN28A, BRIP1, DTX1, TBX2, TLE5, MAP3K2, SRD5A3, TFE3, MTMR14, UBE2D1, KCNIP3, USP13, CBFA2T3, PREP, VPS26C, MECOM, GOT1L1, CCL16, ATP5MC2, NFIB, SEC11A, CDK14, ABCA5, RB1, FGFR1, THSD7A, MTHFD1L, RBMS1, TRDN, NKX2-1, NFE2L2, VAV1, NPM1, DNTTIP1, SOX5, NUP107, PRKCH, ARID1B, TMEM242, NSD1, EP300, ASXL1, ETV6, ABR, JUP, KPNA6, NUBP1, ASH1L, MYBL1, PLEKHG1, PER2, LYRM4, RCL1, PYM1, RNF31, PCP4L1, SERINC2, KHDC4, SMC1A, ARMC8, IKBKB, PDCD11, ALK, RBL2, RFX4, YY1, CCDC6, MYB, CIITA, SPTBN1, BCR, NFIA, ATM, ELF1, SMAD1, ANK3, RBBP7, SYNE1, ACBD3, PITPNC1, LRBA, TAF3, TNRC6B, HNF1B

Column: oncotarget-08-110103-s002.xlsx-Sheet1-Unnamed_2
Caption: at the 5’-position (5’-TFFGs), the 3’-position (3’-TFFGs), or both 5’- and 3’-positions (5’-3’-TFFGs), respectively (**Supplementary Table 1**)
Genes (51): ERG, NCAM1, HMOX1, MPO, ABCC3, WNT11, MPL, PRKCA, FOLR2, CCL3, SLC44A1, SLC25A3, MYH10, ITGB2, TDRD1, CCNA1, CD34, ITGA2B, SCD, MACROD1, KLF4, GP1BA, PF4, VEGFA, GPR132, PLAU, TMPRSS2, ADAMTS1, CXCR4, RARG, LTB4R, CRABP1, LGALS3, RPTOR, CD36, OCLN, ANXA8, TFE3, STAT6, ICAM1, MYC, GAS2, BAALC, CD1D, APOA1, SERPINE1, TFF3, BCL2, CHI3L1, LILRB1, ELANE

Column: oncotarget-08-110103.nxml--Gene
Caption: have a critical role in tumorigenesis. Therefore, we used a method we previously developed [**1**]  The Major Active Isofusion Index (MAII)RARARUNX1T1PMLERGRUNX1SFPQTFE3TRPS1YY1BPTFGLIS3IKBKBKAT6ANCOR1RFWD2WWP1BRIP1ARID1BRBMS1PAX8UHRF1ZNF143FOXK2NFIXRFX4CLOCKKHSRPNFIBTRIM24YAP1ZBTB48FGFR1LIN28AETV6MLLT10EP300TBL1XR1VAV1KDM5ANCOR2SMARCA4SND1KDM4BNSD1
Genes (44): VAV1, SMARCA4, ERG, EP300, KDM4B, LIN28A, NCOR2, TBL1XR1, ZBTB48, RBMS1, PAX8, KDM5A, ARID1B, TRPS1, PML, WWP1, RUNX1, IKBKB, KHSRP, SND1, KAT6A, TFE3, RUNX1T1, NFIB, YY1, SFPQ, NFIX, NCOR1, BPTF, CLOCK, UHRF1, TRIM24, NSD1, FGFR1, GLIS3, ETV6, YAP1, BRIP1, ZNF143, RFX4, FOXK2, RARA, COP1, MLLT10
